Gene lists read by software from the paper's tables and supplementary files (Rummagene). Names were converted to human gene symbols, whatever the organism studied; row order is not kept.

Genes (8): CD2 CD8A CD7 CD6 CD5 MME CD9 CD4
Column: RA-009-C8RA09651A.nxml--Sample
Caption: The optical properties of the CDs were investigated (**Table 2**)  Photoluminescence properties of the as-prepared CDsCD1CD2CD3CD4CD5CD6CD7CD8CD9CD10CD11

Paper: PMC9060250
